Paper: PMC12347409
Source: Rummagene, which extracts columns of genes from supplementary tables. Genes are given as human symbols even where the study used another organism, and not in the table's order.

Column: ijms-26-07306.nxml-Table_1-Gene_Name
Genes (28): AJUBA ARID2 ASXL1 ASXL2 ATRX BRD7 CHD3 CREBBP DNMT3A H1-4 H3-3A H3-5 KDM5C KDM6A KMT2A KMT2D MEN1 NCOR1 NIPBL NPM1 NSD1 NSD2 PPP6C SETD2 SMARCA1 SMARCA4 SMARCB1 ZMYM3

Column: ijms-26-07306.nxml-Table_3-Gene
Genes (5): ARID1A CHD4 EZH2 KMT2D SMARCA4
